Gene lists read by software from the paper's tables and supplementary files (Rummagene). Names were converted to human gene symbols, whatever the organism studied; row order is not kept.

Genes (6): CD80, ENPP3, NDUFA2, NDUFA5, NDUFB4, PLEKHM1
Column: fpls-11-01233.nxml--Unnamed_0
Caption: Light pretreatment effects are thus clearly present and these effects are shown in **Table 3**  Effect of light quality on the virulence of the B. cinerea isolates assessed by chlorophyll fluorescence imaging (Fv/Fm) and image-based indices (ChlIdx, and mAriIdx) at 4 dpiB1B2B3B7B8B9B10B12B13B15

Paper: PMC7438557
